Paper: PMC7408575
Gene lists read by software from the paper's tables and supplementary files (Rummagene). Names were converted to human gene symbols, whatever the organism studied; row order is not kept.

Column: biomolecules-10-01002.nxml--Ligand
Caption: STAT5A, STAT5B, STAT6 can variously combine and give raise to different biologic cascades [35], **Table 1**  Combinations of cytokines, types of JAK receptor-STAT proteins, cellular targets and possible related disordersIL-2IL-3IL-4IL-5IL-6IL-7IL-9IL-10IL-11IL-12IL-13IL-15IL-19IL-20IL-21IL-22IL-23IL-24IL-27IL-28IL-29IL-31IFN-α/βIFN-γGM-CSF and G-CSFGHEPOThrombopoietinLeptin
Genes (16): EPO IFNL1 IL10 IL11 IL13 IL15 IL2 IL22 IL27 IL3 IL31 IL4 IL5 IL6 IL7 IL9
